Source: Rummagene, which extracts columns of genes from supplementary tables. Genes are given as human symbols even where the study used another organism, and not in the table's order.

Genes (17): ADORA2A, CALB1, CBLN3, CXCL2, CXCL8, DRD1, DRD2, GABRA6, GH1, GIPR, GPR88, NPSR1, NTS, PPP1R1B, PRL, SELE, SIX3
Column: genes-14-00077.nxml--Signaling_Process
Caption: acting alone or interacting was gained by identifying shared transcription factors and regulatory motifs. **Table 4**  The number of target genes corresponding to the top 5 enriched (normalized enrichment score NES > 3, and area under the curve AUC > 0.03) transcription factors or motifs per factor studied among the genes affected (FDR-adjusted p-value < 0.005) by the effects of maternal immune activation (MIA), postnatal stress (PF), sex (S), or and the interactions (x) in the hippocampusFactor 1RESTCTBP2STAT1SUZ12NFKB1NFIL3IRF1TCF12EP300CHD1ETS2, NR3C1NFICSTAT2RXRATEAD4SMARCA4TP53

Genes (16): CHD1, CTBP2, EP300, IRF1, NFIC, NFIL3, NFKB1, REST, RXRA, SMARCA4, STAT1, STAT2, SUZ12, TCF12, TEAD4, TP53
Column: genes-14-00077.nxml--Transcription

Paper: PMC9859158
